Paper: PMC3046820
Source: Rummagene, which extracts columns of genes from supplementary tables. Genes are given as human symbols even where the study used another organism, and not in the table's order.

Column: supp_db10-1270_DB101270SupplementaryData2.xls-Table_2S_Adioose_AA_vs_EA-Unnamed_1
Caption: Supplementary Data
Genes (138): ABCA4, ABHD12B, ADAMTS10, ADORA3, AGMAT, ALCAM, ARHGEF11, ARL17B, ARL6, ASPHD1, BLZF1, BOD1L1, BTBD16, CATSPERT, CCDC122, CCL13, CCL19, CCL26, CD300C, CDRT4, CENPN, CFAP65, CHI3L1, CHIC1, CLEC2L, CLIC6, CNTN4, CP, CPN1, CRTAC1, CRYBB2, CSF2RA, CYP2F1, DDHD1, DHRS2, DIP2B, DIS3, DMC1, DYNLT2, ECH1, ELMOD1, EPHA3, ERBB2, ESPNL, ETFRF1, ETV7, FAM76A, FGF1, GAS2L2, GJC1, GK5, GP1BB, GSTT2, H2AC1, HSD11B1, IFNL1, IFT57, IL12RB2, IL27, ITGA2B, ITGB3BP, KCNA2, KCNJ5, KLHL10, KLRG1, LRRC19, LRRC36, LYRM2, MAPK8IP1, MARCO, MICAL2, MTTP, MYEOV, NFYB, NSUN7, NXPH3, OPTC, OR51A7, PAQR7, PARD6B, PARL, PDE6G, PEG3, PF4V1, PFN2, PIWIL2, PLA2G4C, POLB, PRDX3, PRL, PRSS36, PSCA, PSPH, PTK6, RASSF8, RAX, RLN2, SCD5, SEMA5B, SERPINA3, SERPINC1, SF1, SIGLEC5, SKIL, SLAIN2, SLC22A11, SLC5A3, SLC6A17, SLC9B2, SNIP1, SOS1, SPAG8, ST3GAL4, STAC, TCEAL7, THBS1, TIRAP, TMED5, TMEM135, TNMD, TSPAN8, UEVLD, ULBP2, USP12, VCX2, VNN1, ZNF141, ZNF222, ZNF229, ZNF277, ZNF37A, ZNF382, ZNF562, ZNF568, ZNF625, ZNF626, ZNF638, ZNF682

Column: supp_db10-1270_DB101270SupplementaryData2.xls-Table_3S_EA_Muscle_IR_vs_IS-Unnamed_1
Caption: Supplementary Data
Genes (20): AFG2B, CCDC69, CD1D, CREB3L3, CTXN3, GPD1, GTF2I, H2AC4, H2AC8, H3C11, HYAL4, LYPD1, MAB21L2, MRPS6, PLAAT2, POM121, PPARGC1A, SERPINA5, SNX18, SORCS1

Column: supp_db10-1270_DB101270SupplementaryData2.xls-Table_4S_Adipose_all_IR_vs_IS-Unnamed_1
Caption: Supplementary Data
Genes (166): ABCA1, ACACA, ACSS2, ACTR2, ADAMTS16, ADGRF5, ADGRG2, AGTR1, AKR1C1, AMMECR1L, ANK2, ANO6, APOB, ARCN1, ASPM, ATL2, AZGP1, B4GALT6, BCKDHB, BMI1, BMP7, BROX, CAPN6, CAPRIN1, CCNB2, CCND2, CD84, CDH12, CDH6, CDKN1B, CELF4, CFH, CHL1, CLIC6, CYTH3, DACT2, DBNDD1, DDX3X, DHFR2, DMRT2, DPP4, DPYSL2, EAF1, EDIL3, EGFL6, EIF4EBP2, ELOVL5, ENOX1, ENPEP, EPB41, EPB41L4B, F5, FADS1, FAM8A1, FASN, FLT1, FRMD6, FTMT, GJA1, GJE1, GOLM2, GPAM, GPD1L, GPR84, GSG1, GYS2, GZMH, HAS2, HK2, HMMR, HNRNPUL2, HRK, HSD17B12, IGSF21, INPP5A, INPP5B, IPO8, KLF15, KRT27, LIN7A, LIN7C, LMAN1, LRRC17, MAPK14, MAPRE2, MOCS1, MPP7, MSMO1, MYO5A, NAALAD2, NCOA2, NEK7, NIPA1, NRXN3, OCRL, OPTC, PCK1, PDK1, PDZD8, PEMT, PER3, PERP, PFKFB3, PGAM2, PGRMC1, POSTN, PPP1R15B, PPP3R1, PPP6R3, PRKAR1A, PROK1, PRSS12, PRUNE1, PTP4A1, PTPN3, PTPRT, PXDNL, RAPGEF4, RDH10, RNF157, RNF6, RXRG, S100A1, S100A2, SERPINA3, SERPINA5, SLC25A25, SLC2A3, SLC2A4, SLC30A6, SLC47A1, SLC7A10, SMIM43, SPAG17, STEAP4, SYT17, TBL1Y, TF, THAP5, TMEM135, TMEM174, TNFAIP3, TNFRSF11B, TNFRSF12A, TNMD, TRIO, TSPAN9, TSPYL1, TWIST1, UBAP2L, UBQLN1, UCHL1, USP38, UTS2B, VEGFA, VPS53, YES1, YOD1, ZFAND5, ZNF334, ZNF445, ZNF66, ZNF738, ZNF761, ZNF764, ZNF770

Column: supp_db10-1270_DB101270SupplementaryData2.xls-Table_6S_Adipose_EA_IR_vs_IS-Unnamed_1
Caption: Supplementary Data
Genes (308): ABCA1, ABCC3, ABCG4, ACACA, ACACB, ACADL, ACADM, ACSS2, ACTR2, ADGRE2, ADGRF5, ADGRG2, ADH1A, AGTR1, AKR1C1, AMMECR1L, ANO6, APOB, AQP3, ARHGDIG, ARPP21, ASGR1, ATL2, AZGP1, BCKDHB, BHMT, BMI1, BPNT2, C1QTNF12, CADM3, CALN1, CAND1, CAPRIN1, CATSPER1, CCL4, CCNG2, CCR5, CD2, CD52, CD6, CD83, CD8A, CDC20, CDH12, CDK14, CDNF, CELF4, CFH, CH25H, CHL1, CISH, CLIC6, CPA4, CS, CXCR3, CYFIP2, CYP4B1, CYTH3, CYTH4, DDX3X, DHFR, DHFR2, DHH, DLST, DMKN, DNAJA4, DPEP2, DPT, DPY19L2, DPYSL2, DUT, DUX3, EAF1, EHHADH, EIF4A2, EIF4B, EIF4EBP2, EIF4H, ELOVL5, ENC1, ENPEP, EPB41, EPB41L4B, ERAP2, ERRFI1, F5, FADS1, FAM8A1, FCHO1, FLT1, FOXH1, FYB1, GALNT4, GBP5, GDF15, GJE1, GLUL, GMCL1, GMIP, GMPR, GOLM2, GPAM, GPC1, GPD1L, GPR84, GPT2, GRIA3, GSG1, GULP1, GYG2, GZMH, GZMK, HAPLN4, HBB, HBZ, HK2, HLF, HNRNPUL2, HOXD4, HRK, HSD11B1, HSD17B12, HSDL2, IFI6, IGSF1, IKZF2, IL4I1, INPP5B, INSR, IREB2, IRS1, ITGAL, ITGAX, IVD, KIF21A, KIF6, KLF15, KMO, KMT5B, KYNU, LAG3, LAMA1, LCE3A, LILRA3, LILRA5, LILRB3, LIN7A, LIN7C, LMAN1, LMNB1, LONRF1, LRRC8E, LTBP2, MAB21L2, MAPK14, MCOLN2, MFAP4, MOCS1, MOGAT1, MPP7, MPV17L, MRPL30, MSMO1, MUC1, NAALAD2, NCOA2, NEK7, NELL2, NEUROG3, NIPA1, NIPSNAP3B, NKAIN1, NKX2-8, NPFFR1, NR0B1, NTN3, ORMDL3, OSBPL3, OSM, P2RX7, PACS1, PATZ1, PBRM1, PCK1, PDGFC, PDIA2, PDK1, PDZD8, PEMT, PER3, PERP, PFKFB3, PGRMC1, PHLDA1, PLA1A, PMEL, POSTN, PPP3R1, PPP6R3, PRG2, PRKAR1A, PRMT7, PRSS12, PRUNE1, PTCD2, PTGES3, PTGFR, PTGIR, PTP4A2, PTPN3, PTPRE, PTPRJ, PTPRT, PXDNL, PXMP2, RAB28, RAB31, RAPGEF4, RBM20, RDH10, REG1B, RETN, RETREG1, RGS14, RGS3, RNF157, RNF6, RTN3, S100A1, S100A2, S100A4, S100Z, SAMD11, SCP2, SERINC2, SERP1, SERPINA3, SERPINA5, SERPINB6, SHH, SHMT1, SIGLEC11, SLC26A4, SLC2A4, SLC30A6, SLC47A1, SLC4A3, SLC4A4, SLC6A5, SLC7A10, SLC8A1, SLIT2, SMC5, SMIM43, SON, SOX3, SPAG17, SPHK1, SPINT1, STBD1, STEAP4, SYCP2, SYT17, TF, TFDP1, TFEC, THAP5, THBS1, TJP2, TM7SF2, TMC8, TMEM135, TMEM174, TNFRSF12A, TNFSF14, TNIP1, TNMD, TRAPPC3L, TREML1, TRIM10, TSPAN9, TSPYL1, TWIST1, UBD, UBE3C, UBQLN1, UCHL1, UGT2B17, UTS2B, VEGFA, VPS53, VSX1, WBP2, XDH, XYLT1, YES1, YPEL4, YWHAZ, ZFAND5, ZFP30, ZNF282, ZNF334, ZNF431, ZNF445, ZNF510, ZNF683, ZNF738, ZNF813

Column: supp_db10-1270_DB101270SupplementaryData2.xls-Table_12S_Muscle_and_Adipose-Table-12S_Genes_differetialy_expressed_IR_IS_in_both_adipose_and_muscle_of_all_individuals
Caption: Supplementary Data
Genes (67): ACAD10, AGTR1, AKR1B10, ARCN1, ATF5, BCCIP, BCL2A1, C6orf62, CAPRIN1, CDKAL1, CEBPB, CTCF, CYP4V2, DDX42, DHH, EIF4B, EPAS1, EPM2A, FADS1, GNG7, GOLM2, GTF2I, H2AC17, H2AC21, H2AC25, H2AC4, INPP5A, JOSD1, KCTD1, KCTD2, KIAA1958, KIF1B, KLF15, LIMD1, MAPK14, MAPRE2, MLLT10, MRPS30, NCBP3, NEK7, NF2, NUDT4, NUP43, PAICS, PER3, PLEKHA7, PPFIBP1, PTTG1IP, RAB21, RNPEP, RTN3, S100A4, S100A6, SERP1, SERPINA5, SLC25A40, SMG1, STEAP4, STX16, STXBP1, TFDP1, TIGAR, TNRC6C, TREX1, VCP, VEGFA, ZNF548

Column: supp_db10-1270_DB101270SupplementaryData2.xls-Table_13S_Real_Time_PCR_in_fat-Table-13S_Replication_of_microarray_based_observations_by_qRT-PCR_in_adipose
Caption: Supplementary Data
Genes (17): ACACA, ACSS2, AGTR1, BMP7, CCND2, FADS1, HK2, INPP5A, KLF15, PCK1, PER3, RDH10, S100A1, SLC2A4, TNFRSF12A, TNMD, VEGFA

Column: 1019.nxml--Gene_symbol
Caption: ≥1.5-fold differentially expressed in subcutaneous adipose for at least one probe (Tables 2 and **4**)  Insulin-resistant compared with insulin-sensitive transcript patterns in adipose tissueMaximumPEMTAKR1C1SC4MOLGPAMFADS1FASNELOVL5HSD17B12ACACAAPOBSLC2A3HK2INPP5APCK1PFKFB3PRKAR1ASLC2A4INPP5BGYS2PGAM2CCND2CCNB2CDKN1BCAPRIN1CDH12CHL1CDH6PROK1TNMDEGFL6VEGFAFLT1EDIL3TNFRSF12ATNFRSF11BTNFAIP3STEAP4RXRGRDH10NCOA2PTPRTPPP1R15BPTP4A1PTPN3PPP3R1AGTR1KLF15CAPN6BMP7S100A1
Genes (50): ACACA, AGTR1, AKR1C1, APOB, BMP7, CAPN6, CAPRIN1, CCNB2, CCND2, CDH12, CDH6, CDKN1B, CHL1, EDIL3, EGFL6, ELOVL5, FADS1, FASN, FLT1, GPAM, GYS2, HK2, HSD17B12, INPP5A, INPP5B, KLF15, MSMO1, NCOA2, PCK1, PEMT, PFKFB3, PGAM2, PPP1R15B, PPP3R1, PRKAR1A, PROK1, PTP4A1, PTPN3, PTPRT, RDH10, RXRG, S100A1, SLC2A3, SLC2A4, STEAP4, TNFAIP3, TNFRSF11B, TNFRSF12A, TNMD, VEGFA
